Paper: PMC10792779
Source: Rummagene, which extracts columns of genes from supplementary tables. Genes are given as human symbols even where the study used another organism, and not in the table's order.

Column: 12967_2024_4865_MOESM1_ESM.xlsx-Supplementary_Table_S3-Table_S3_Evidence_level_of_27_selected_genes_by_CIViC_database
Genes (27): FOXO1, ERG, CAMTA1, NRG1, FGFR3, FGFR1, RET, GLI1, NTRK2, SS18, PPARG, FGFR2, BRD4, CIC, FUS, EGFR, EWSR1, ROS1, NCOA2, BRAF, PDGFB, MET, ETV1, NTRK1, ALK, NTRK3, ERBB2

Column: 12967_2024_4865_MOESM1_ESM.xlsx-肉瘤分子分型-肉瘤分子分型_去重
Genes (52): ETV4, CCNB3, PATZ1, TFE3, NTRK3, ERG, YAP1, PAX3, YWHAE, CARS1, ATF1, HEY1, FUS, FOXO4, SSX2, ETV1, ALK, ASPSCR1, DUX4, TCF12, BCOR, PAX7, WT1, CREB3L1, WWTR1, NCOA2, CIC, FEV, ETV6, CLTC, FOXO1, EWSR1, TPM3, TFG, TPM4, SSX4, ZC3H7B, CREB3L2, NR4A3, NAB2, STAT6, SS18, RANBP2, FLI1, CAMTA1, ATIC, TAF15, COL1A1, PDGFB, DDIT3, SSX1, CREB1

Column: 12967_2024_4865_MOESM1_ESM.xlsx-肉瘤分子分型-目标RNA基因
Genes (95): KRAS, GNAS, PDGFRA, FGFR2, FUS, FGR, MSMB, BRD3, MAST2, EWSR1, SLC5A5, CALCA, RET, NRG1, AXL, FOXO1, CIC, ETV6, TFE3, CTNNB1, THADA, JAK2, ETV4, AKT3, NRAS, EGFR, TFEB, HRAS, ESR1, CCNB3, MEAF6, DDR2, NTRK2, TMPRSS2, TCF12, PTH, ERG, ROS1, NOTCH2, RSPO2, ALK, MYB, RARA, ARHGAP26, SS18, RSPO3, BRAF, KRT20, PKN1, CAMTA1, MAST1, JAZF1, MET, TTF1, PRKCA, FGFR1, HMGA2, STAT6, EPC1, NOTCH1, PDGFB, GLI1, ESRRA, BRD4, IDH2, TFG, NUMBL, NTRK3, CCND1, RELA, TAF15, ABL1, INSR, RAF1, TERT, PLAG1, IDH1, AKT1, YWHAE, MRTFB, PTK2B, ERBB2, MAML2, PPARG, PDGFRB, ERBB4, FGFR3, NTRK1, MUSK, ETV1, PRKCB, PIK3CA, MAP2K1, NCOA2, ETV5

Column: 12967_2024_4865_MOESM1_ESM.xlsx-肉瘤分子分型-肉瘤分子分型基因筛选
Genes (19): ALK, NCOA2, ERG, YWHAE, CIC, NTRK3, TCF12, CCNB3, FOXO1, SS18, STAT6, ETV6, FUS, ETV1, EWSR1, TFG, CAMTA1, TFE3, PDGFB

Column: 12967_2024_4865_MOESM1_ESM.xlsx-肉瘤分子分型-Unnamed_11
Genes (25): YAP1, ZC3H7B, TAF15, TPM4, CIC, WWTR1, EWSR1, ASPSCR1, HEY1, TCF12, FUS, CLTC, PAX7, ETV6, ATIC, SS18, YWHAE, COL1A1, RANBP2, TPM3, NAB2, TFG, CARS1, PAX3, BCOR

Column: 12967_2024_4865_MOESM1_ESM.xlsx-肉瘤分子分型-Unnamed_12
Genes (28): WT1, CREB3L1, BCOR, ERG, SSX1, NCOA2, FOXO4, CREB1, NTRK3, SSX2, FOXO1, STAT6, DUX4, ETV4, TFE3, ALK, PDGFB, CAMTA1, ATF1, PATZ1, CCNB3, SSX4, ETV1, NR4A3, DDIT3, FLI1, CREB3L2, FEV
